Gene lists read by software from the paper's tables and supplementary files (Rummagene). Names were converted to human gene symbols, whatever the organism studied; row order is not kept.

Genes (11): ADCY1, ADCY2, ADCY3, ADCY4, ADCY5, ADCY6, ADCY7, ADCY8, GTF3A, JUN, REPIN1
Column: 41598_2024_71129_MOESM1_ESM.docx-5-Isolate

Paper: PMC11364753
